Paper: PMC4695055
Source: Rummagene, which extracts columns of genes from supplementary tables. Genes are given as human symbols even where the study used another organism, and not in the table's order.

Column: oncotarget-06-28211-s002.xlsx-Sheet1-Gene
Caption: fusion transcript assay surveying for ALK, ROS1, RET, NTRK1, and NTRK3 is provided in **Supplementary Table S1**
Genes (25): MET, NTRK1, TUBB, ROS1, GAPDH, PLAG1, PGK1, PDGFRA, CIT, CLTC, GUSB, BRAF, ETV1, OAZ1, TACC3, TACC1, POLR2A, ZNF703, ETV6, RET, NTRK3, MBIP, HPRT1, BAIAP2L1, ALK
